Gene lists read by software from the paper's tables and supplementary files (Rummagene). Names were converted to human gene symbols, whatever the organism studied; row order is not kept.

Genes (10): RPS13 RPS15 RPS16 RPS17 RPS18 RPS19 RPS20 RPS21 RPS23 RPS5
Column: mmc1.docx-0-Page

Paper: PMC12794581
